Paper: PMC4740766
Gene lists read by software from the paper's tables and supplementary files (Rummagene). Names were converted to human gene symbols, whatever the organism studied; row order is not kept.

Column: srep19877-s1.xls-Sheet1-Unnamed_3
Caption: Supplementary Information
Genes (62): FUBP3, LEKR1, MPP7, SMG6, HROB, USF3, CPED1, CTNNB1, SMOC1, KCNMA1, DCDC1, AXIN1, PKDCC, PTX4, RPS6KA5, FMN2, MEF2C, CCDC170, TNFRSF11B, STARD3NL, SOX6, MBL2, NME8, WLS, MIMS1, KLHL42, LIN7C, CDKAL1, SOST, MEPE, MAPT, WNT16, CYLD, NTAN1, SPTBN1, HOXC6, SP7, ERC1, MARK3, JAG1, SALL1, AKAP11, DNM3, CLDN14, LRP5, IDUA, SUPT3H, GPATCH1, ABCF2, WNT4, DHH, INSIG2, ZBTB40, TNFSF11, ARHGAP1, SOX9, SLC25A13, FOXL1, TMEM263, GALNT3, CPN1, ADAMTS18
